Paper: PMC7184587
Source: Rummagene, which extracts columns of genes from supplementary tables. Genes are given as human symbols even where the study used another organism, and not in the table's order.

Column: 41598_2020_Article_64042.nxml--Name
Caption: Primers were designed using PRIMER-Blast (NCBI) and their sequence has been described in Table **1**  Primer SequencesIL-1aIL-6IL-8GMCSFOPNTLR2TLR3TLR4TLR9MCP2DAG1GAPDH
Genes (9): SPP1 TLR9 IL6 DAG1 TLR3 TLR4 CSF2 GAPDH TLR2
